Paper: PMC7835461
Gene lists read by software from the paper's tables and supplementary files (Rummagene). Names were converted to human gene symbols, whatever the organism studied; row order is not kept.

Column: 1349-7235-60-0015.nxml--Gene
Caption: data from next-generation sequencing have revealed a variety of recurrently mutated genes in MDS (**Table 2**)  Recurrently Mutated Gens in MDSTET2SF3B1ASXL1SRSF2DNMT3ARUNX1U2AF1ZRSR2STAG2TP53EZH2CBLJAK2BCORIDH2NRASNF1
Genes (17): JAK2, SRSF2, NF1, TP53, ASXL1, SF3B1, DNMT3A, TET2, EZH2, NRAS, BCOR, U2AF1, IDH2, ZRSR2, CBL, STAG2, RUNX1
